Source: Rummagene, which extracts columns of genes from supplementary tables. Genes are given as human symbols even where the study used another organism, and not in the table's order.

Genes (11): SNX1 SNX13 SNX17 SNX19 SNX24 SNX25 SNX27 SNX3 SNX5 SNX8 SNX9
Column: cs-133-cs20190034.nxml--SNX_isoform
Caption: 3, showing that dysfunction of SNXs may be involved in the pathogenesis of CVDs (**Table 2**)  Summary of SNX family and CVDsSNX1SNX3SNX5SNX8SNX9SNX13SNX17SNX19SNX24SNX25SNX27

Paper: PMC6418407
